Source: Rummagene, which extracts columns of genes from supplementary tables. Genes are given as human symbols even where the study used another organism, and not in the table's order.

Genes (133): APOL2, MX1, HLA-B, ISG15, ERAP2, PML, RNF114, IFI35, HLA-A, TMEM229B, WDFY1, DHX58, TRAFD1, EIF2AK2, RNF213, OASL, CMPK2, BTN3A3, EPSTI1, HLA-E, ACY3, RIGI, HGD, ANKFY1, TRIM21, KLHDC7B, IFI44L, LAP3, FBXO6, IFIH1, IFI27, HERC6, BCL2L14, PLEKHG1, TRIM31, TRIM22, DTX3L, STAT1, TRIM38, C3, CCDC68, CNDP2, TAPBP, SPATS2L, GBP2, IL15, TGM2, PARP9, OAS3, APOL1, ZC3HAV1, OAS2, PARP12, PSME1, UBE2L6, SP110, IFI44, HFE, IFI6, CALCOCO2, MCUB, CFH, BTN3A1, HDX, NLRC5, CASP7, B2M, TRIM14, RFX5, TAP1, BST2, SLC25A28, PSMB10, ETV7, HERC5, HDAC9, SHFL, SECTM1, TLR3, APOL6, RHBDF2, BTN3A2, IRF1, RSAD2, ANGPTL1, SAMD9L, GSDMB, NOX1, BCL2L15, ARHGAP20, TRANK1, NMI, ZNFX1, XPNPEP1, ACE2, GBP1, PLAAT4, TRIM5, IFIT2, IFIT3, HLA-F, CP, PARP14, FRMD3, SP100, ADAR, GCH1, PSME2, IFIT5, WARS1, BATF2, CMTR1, GBP3, BTN2A2, MET, LHFPL1, XAF1, MUC13, PSMB8, OPTN, BIRC3, DDX60, RUFY4, OAS1, SLFN5, PLSCR1, IFIT1, RTP4, TNFSF10, TMSB10, PSMB9, STAT2, NUB1
Column: 617d47f22ed69c60d1c3a1d3.xlsx-Table_S2-Gene_Lists-Supplementary_Table_2_Gene_modules_containing_ACE2_TMPRSS2_and_CTSL_in_nose_and_bronchus
Caption: the first second (FEV1) percent Predicted, and, in the AEGIS study, lung cancer status (**Supplemental Tables 1**)

Genes (849): SH2D2A, VAV1, TNFAIP6, NLRP3, SUCNR1, CMTM2, CEACAM4, CARD11, KIF21B, PLXNC1, HVCN1, CBFA2T3, RGS18, SHC4, AFF2, PREX1, SERPINB1, GLA, SIGLEC10, IL2RG, SLC43A2, FAM53C, PEAK3, ITGAX, TREML2, CDH23, TNFAIP3, PLEKHO1, LAT2, CLEC12A, TRIM69, FCGR3A, RAB20, WIPF1, PPP1R18, NR4A3, IKZF1, LCP2, STK4, AIM2, TRPV2, TSEN34, PTAFR, AMPD2, MYO1F, FUT7, ENG, PAG1, DGAT2, NINJ1, MX2, CYTH4, CX3CR1, C2CD4A, BTK, ZNF281, THBD, GRAP, IL18RAP, IL21R, MAP3K3, BATF, ACRBP, LMNB1, FGD2, ZBTB34, EMP3, ZNF831, CD83, ICAM2, LRFN1, TNFSF15, SNX20, CYRIA, LIMK2, FPR1, EVI2B, CNN2, SGTB, ARRB2, CMTM3, PFKFB3, SLC24A4, PDCD1, PDE2A, FCMR, MPZ, BST1, MMP9, GMFG, TLE4, LIF, LSMEM1, GLRX, LDLRAD3, RHOH, HOXB2, CXCL3, MAP1LC3B, AGAP2, TLR2, SPI1, TECPR2, LIN7A, RASGRP2, LIPN, TIMP1, MEFV, SLC19A1, PLB1, NCR1, IKBIP, STX11, CCN3, NIBAN1, MAP4K4, SLA, RINL, NFKBIZ, DYSF, BTNL8, INKA2, GAB2, MYBPC3, ARHGAP26, GADD45B, ADGRG5, ELMO1, BEST1, PPP1R10, TMEM176B, CLEC1A, SERPINA1, HCAR2, RAB32, SIRPA, TMEM71, HAPLN3, HLA-G, RAP1GAP2, RAB33B, KBTBD8, IL10RA, FLNA, ALPL, RUBCNL, TPK1, TRPM2, ARHGAP4, PYGL, RNF144A, ADGRE2, MAST3, FTL, CXCL13, RESF1, SIGLEC7, FGR, PLAUR, FERMT3, S100A12, P2RY8, IL12RB1, CCL20, LYN, PIK3AP1, OLFML2B, CALHM6, ALOX5AP, SLC22A1, TNFRSF10D, ARHGAP15, ICAM1, ERP27, TRAF3IP3, LILRB2, SLC7A7, ST6GALNAC3, AP5B1, RNF24, RELL1, SUSD3, IL2RA, STK10, FLOT2, ARHGAP31, RELT, JOSD1, FAM78A, FUOM, STAT5B, MMP25, IDO2, SORL1, FLI1, IL6R, PGS1, RNF169, KCNE4, IGSF6, TMEM119, PLAGL1, PHF19, OLR1, TACC3, KCNAB2, MPP1, CD177, SMAP2, CD300C, IPCEF1, DSE, TYROBP, MSRB1, CTSZ, CD53, SLC2A6, TBC1D10C, SOCS2, MMP19, PRKCB, FCHO1, RNF149, ARAP1, THEMIS2, PTGS2, SIGLEC1, AIF1, MBP, ZBP1, DGKG, TRAF1, SVIL, CXCR4, COTL1, APOE, FTH1, EPS8L3, PIK3CG, SLC16A6, PADI2, SIRPB2, FCGRT, TGFB1, EPHB1, SPRR2F, CARD16, ARHGDIB, TM6SF1, PFKFB4, TBL1X, SLC26A4, SSH2, HLA-DOB, GRINA, LPCAT1, NAMPT, CHRNE, TXK, ADA, RBP7, NFKBID, NFAM1, NLRP6, CSF1, CR1, SELL, CASP5, GPR68, INPP5D, CEACAM3, LGALS2, PPCDC, MSL1, TENM1, ADAM19, DENND3, HCK, GCM1, TGFBR2, PXN, ASAP1, NRBF2, NAGK, TAGLN2, RNF122, MS4A14, TENT5A, CCRL2, RCN3, PHF21A, P2RY14, NHSL2, TDRD9, IL1B, TMEM185B, PHOSPHO1, AP1S2, SLC15A3, ITGB2, APBB1IP, EGR2, SLC43A3, LSP1, EGLN1, RELB, ZEB2, SH2B2, NLRP12, STAT3, BPI, SLC31A2, ADGRG3, CD14, WAS, NEDD9, RNF19B, RAB29, NFIL3, OSMR, OPRL1, DOCK4, NPC2, TLR8, TLN1, SIGLEC9, ZFAND3, ACTB, VNN1, BMP6, CCR7, RARRES1, OLFML3, AOAH, MMD, FNDC3B, JAK3, FLT1, MCL1, PALD1, PRR13, STAT5A, GNG2, MILR1, MCEMP1, CD300A, CSGALNACT2, PPIF, ETS2, TPP1, CSF3R, LRRK2, TMEM45A, GPR84, CXCR3, GIMAP4, HCST, CD48, LILRB3, CXCR1, LMO2, CXCL2, PYGM, SH3KBP1, ZNF200, IFNGR2, CASS4, SIPA1, NCF4, FYB1, PDE1B, PRDM8, KLF10, PGGHG, PLEKHG2, GZF1, S100A7A, NFKBIE, ERMN, JAKMIP2, SAA1, ALOX5, XYLT1, MBOAT7, EPB41L3, GPR183, CD22, KBTBD11, SPOCD1, CXCL1, FCGR2B, MTNR1A, MTHFD2, SULT1B1, GNG7, FFAR2, RHOG, HRH2, PLIN4, TNFSF13B, LOXL3, LAPTM5, FOLR2, DAPP1, S100B, JAML, AGER, CXCL6, BID, IGF2R, SCN1B, SLC1A3, IL17RA, ABTB1, ASB2, AKIRIN1, GRAMD1A, DUSP1, TNFRSF1B, ADCY7, ST3GAL2, CBL, AOC3, FHL3, DPEP2, CXCR2, SH2B3, CSF2RA, C4BPB, LST1, NCKAP1L, DOCK8, ARHGAP25, IL1R2, G0S2, RASGRP4, CRISPLD2, TGFBI, TMC8, CCR2, KLF6, CD37, SCARF1, ALDH1A2, PARVG, ITGAL, EGR3, ADGRE3, IL1A, MME, CCL2, SLC2A14, RUNX3, RAB8B, SEMA6B, QPCT, CCR1, IRF2, VIM, CLIC1, BCL2A1, SPIB, CEBPD, NDEL1, TREM1, CHST11, ACTBL2, ITGAM, HCLS1, FMNL1, LILRA2, CALHM2, SYK, BMX, SLC15A4, NLRP1, RGS1, TLR10, NAGS, SMCHD1, PLXND1, GPSM3, CSGALNACT1, ARHGAP45, SLC8A1, SAMSN1, EGR1, CLEC4E, CD93, CDC42EP3, P2RY13, RNASE1, TNIP3, CFD, CD209, RAMP1, HAPSTR1, C1orf162, RIPOR2, MICAL1, BIN2, CLEC5A, RPS6KA1, GLT1D1, CD300E, TBXAS1, HAL, SRGN, NFE2, ATG16L2, HHEX, PSTPIP2, PTX3, ADGRE5, MICB, TOMM40L, EMILIN2, IL18R1, C16orf54, CHST15, CPED1, CLIC4, GNA13, TLR4, PPM1M, PTPN7, SERPINE2, GAPT, BCAT1, RGS10, TBC1D1, CSF2RB, APOBR, TRIB1, STK40, TCAF2, ASTL, LCP1, STARD8, ADGRE1, SLC11A1, PROK2, CREM, TSPAN32, ARSB, C5AR1, DENND1C, PTPN6, GPR132, KMO, ITGA5, PLD4, TASL, CEBPB, MS4A1, ZEB1, CLEC10A, GAB3, CLEC4D, PHACTR1, ZDHHC18, PPP1R15B, GRB2, ACAP1, NOP10, MGAM, TPM3, FOS, TSC22D3, CYTIP, ZC3H12D, MEGF9, GNAI2, TMEM140, LILRA5, IRAK3, GPR65, CPPED1, ZNF276, SASH3, HIP1, LILRA1, NOD2, PLCG2, THBS1, VNN2, DTNBP1, KCNJ15, PADI4, NPL, IL1RAP, CD69, RCSD1, EXTL3, ANKRD44, RFLNB, TMEM176A, UNC13D, REM2, MLKL, DUSP6, DPYSL2, PIK3R5, SELPLG, STC1, CD300LB, CD28, HK3, CPA3, CSF3, MFNG, USP32, LY96, DRAM1, CHRNA10, SKAP2, RGS2, PLIN2, NETO2, CFP, CD72, LITAF, CYBA, SPDYA, RGS14, TNFRSF10C, ZCCHC2, MYADM, OSM, PDE4B, CREB5, VSIG4, ID2, CCR3, PIP4P2, FCER1G, SEC14L1, PLCB2, ABCC2, CA4, CGAS, DDIAS, PTP4A2, SOCS3, TAGAP, RASSF2, FNBP1, SERPINB4, OSCAR, FRY, NABP1, PILRA, NLRC4, CARD8, IL3RA, SLC6A20, F5, ADAM8, UPB1, RASSF4, PELI2, SOD2, FCN1, RENBP, RNF166, C4BPA, CD1C, KLF2, ARL11, RAC2, GLIPR1, CTSL, TNFRSF9, SP140, HCAR3, SLC9A3, CD274, IFFO1, HLA-C, GK3, LILRA6, WDFY4, INPP4A, CD300LF, PTPRC, SDS, XPO6, DOCK2, ARHGAP9, CHI3L1, CACNA1E, MSN, FGL2, PTP4A3, EOMES, ACSL1, FLOT1, EDN1, PTK2B, CD1D, SPP1, GINS4, USB1, NEIL3, E2F3, CXCL5, C3AR1, MARCKSL1, MYO1G, ARID5A, ZFP36L1, SERPINB9, SLC16A10, TLE3, GNGT2, DDIT3, LPIN2, IL4I1, TNF, FAR2, LAG3, ANTXR2, CLEC7A, IFITM2, CHI3L2, CORO1A, HELB, RILPL2, RNASET2, H3-3B, PLEK, ICAM4, SLCO3A1, WWC3, SH3BP5, CTLA4, HDAC4, NINJ2, SIK3, DEPP1, PPP1R3B, CASP4, APOC1, TNFSF14, PPP1R15A, DHX34, GCA, PIK3CD, IRF4, COL17A1, EXOSC4, TRIM25, LILRB1, PNRC1, GMIP, NCOA7, FES, PTPRE, MGAM2, SNRK, DOK2, RASSF3, MEI1, SH2D3C, TIAM2, DUSP2, TMEM88, P2RX1, IFITM3, IRAG2, AQP9, TTC7B, CDC42, VASP, DOK3, PTGS1, PRAM1, ZNF648, SOCS1, STMN3, MOB3A, CDA, NAIP, RARA, JMJD6, PLXDC2, ASF1B, MEF2C, SLC2A3, BTG2, PTPRJ, DOCK11, FCGR2A, CLEC4A, CD55, FAM209A, FOLR3, DDX60L, ACAA2, NTNG2, PDE3B, ERC2, SMPDL3B, SLC25A37, FCAR, CELF2, CHSY1, TYMP, DOCK5, ZNF438, DOC2B, PIM2, PDLIM7, FLT3, PDZK1IP1, COXFA4L3, RGL4, DENND1A, APOBEC3A, MNDA, RGS16, HLX, GBP5, NRM, CST7, LRRC25, NCF2, NUMB, KDM6B, SH3TC2, TMEM156, FPR2, DENND5A, FGD3, CXCL8, SNX10, EVI2A, PSTPIP1, UBALD2, ICAM3, KLHL15, TNFSF8, ARHGEF2, ACTN1, ELF4, KIAA0040, TTYH2, SLC26A8, CISH
Column: 617d47f22ed69c60d1c3a1d3.xlsx-Table_S2-Gene_Lists-Unnamed_1
Caption: the first second (FEV1) percent Predicted, and, in the AEGIS study, lung cancer status (**Supplemental Tables 1**)

Genes (229): PADI3, KLK7, SOWAHC, FOXO1, IVL, FLG, RND1, SPRR2E, IL36R, IL36A, SPNS2, BNC1, EFNB2, DSG3, CLCA4, SCEL, SPRR2B, KLK6, PRSS3, RNASE7, RAET1L, TP53INP2, KLK9, MAP2, CHAC1, IL1RN, CAMK2N1, CALB2, ALOX12B, CTSV, MERTK, GSDMA, ESYT3, DUSP5, NLRP10, RUSC2, ATG9B, CDKN2B, MSX2, EREG, SBSN, ASPRV1, FAM180A, PDE9A, GARRE1, ADAMTS9, CYP27C1, MUC7, CERS3, SPRR2D, CRISP3, BLNK, MYL11, TMPRSS11D, HTR3B, ZNF114, KCNC2, TGM1, STRIP2, AKR1B1, TMPRSS11E, KRTDAP, ADGRF4, TREX2, KRT13, CRNN, FCHSD1, PRDM1, HRH1, ACP7, PLCXD1, P3H2, SLCO4A1, SPRR2G, INA, PRRG4, CRCT1, SMS, EPHX3, ELOVL4, ANO2, DSC2, KRT78, SLC10A6, A2ML1, PPP2R2C, S100A8, PLCXD2, KRT10, SORBS1, HOPX, LCE3E, TMPRSS2, NWD2, IL23A, SERPINB7, LIPK, RNF222, S100A7, PEA15, NDRG4, CCNE1, LYPD3, LY6G6C, CD109, SPRR2A, KLK5, SPRR1A, RELN, TGM6, KLK14, KRT80, TMEM40, ARHGAP10, CRYAB, IL36G, CNFN, PRSS27, FETUB, SPINK5, OVOL1, GPAT3, TINCR, CNGA1, CST6, DKK1, KLK13, CSTA, LCE3D, CEACAM7, OPN3, KRT1, SERPINB2, DOCK3, PARD6B, YOD1, C6orf15, KRT16, CITED2, CGNL1, VSIG10L, UPP1, TMEM86A, SPINK6, PPP1R3C, LORICRIN, SPINK1, ZNF365, HSPB8, TSC22D2, PNLIPRP3, DSC3, AIF1L, ANO1, KPRP, OTUB2, NRIP3, CEACAM1, CALB1, CCN1, DSG1, TIAM1, SERPINB13, WFDC3, PHLDA1, ELOVL6, TMPRSS11F, DIO2, KRT6B, ALOX12, TMPRSS11B, GNG4, IL17RB, VWF, ALOXE3, NXPE2, KLK12, FLG2, HEPHL1, SDR9C7, KLK10, SPRR1B, SPRR3, SFN, EMP1, PLA2G2F, TRPV3, NCCRP1, PIK3C2G, TMPRSS11A, ANXA9, IGSF5, SACK1D, KRT6A, CYP2E1, ABLIM3, HRNR, PLA2G4D, MAF, ABTB2, LRAT, S100A9, MPZL3, CCNG2, ECM1, MAL, PGLYRP3, TPRG1, RHCG, KRT4, CCL26, LAMA4, CPA4, CLDN17, HMOX1, CTH, ESAM, CYP4F22, SLC39A2, KRT24, SLC15A1, PSG4, DLL4, SYNPO2L, SPINK7, TMC1, CDSN, IL36RN, DLX5
Column: 617d47f22ed69c60d1c3a1d3.xlsx-Table_S2-Gene_Lists-Unnamed_2
Caption: the first second (FEV1) percent Predicted, and, in the AEGIS study, lung cancer status (**Supplemental Tables 1**)

Genes (603): ELAPOR1, MCUR1, FGD6, GOLGA5, SYTL2, GALNT3, MFSD11, CHRAC1, HMGCS1, NCSTN, SLC37A3, PLPBP, GTF3C4, ALG11, RPIA, PHKA1, SEC11C, TSLIG3A, TTPAL, GOLM1, SMAD1, CTR9, TXNL1, RAB2A, MAGT1, B3GALNT1, SCFD2, CEACAM7, MGAT2, COX15, STK39, ETFA, RAB8A, SLC16A7, GABARAPL1, HMGN4, EFCAB14, DARS2, RASEF, LYN, C1orf198, UBE2Q2, RNF217, STT3B, RAPGEF2, PRKAG2, PAK2, POP1, AAGAB, USP38, CENPN, RCN1, AHCYL2, FUT8, PGM3, BAG5, ACVR1, PALLD, VPS26C, MANBA, CCSER1, DHRS9, AIFM1, IRAK3, SELENOK, LDAH, HSP90B1, WASL, VTI1B, SRPRB, COG5, SMARCC1, MKRN1, IARS1, STN1, HMGCR, TIPARP, SLC12A2, ST7, MFSD1, HERPUD1, CATSPERB, SLC1A1, ACAT2, TOR1AIP2, PGBD2, TRIM5, SLC26A2, MPZL3, SLC25A16, PAM, GMEB1, PITRM1, C6orf62, AP1G1, E2F6, LPAR1, FAF2, ITGB6, PTPN13, PLA2R1, MCTP2, PDP1, NIPAL2, EMC3, COPB2, SLC35B1, SLC10A7, ASAH1, HACD2, MLLT3, SLC30A5, SAR1A, ELOA, ARV1, TSPAN1, ACP3, SEL1L, NBPF3, TSLIG1, GFPT1, RARS2, LAMC1, SLC44A3, WASHC5, VEZT, NLN, ATP6V1H, AK3, FOXJ3, TMTC2, ACE2, PAFAH1B2, NAPG, DCTN5, DHRS7, STRAP, ZNF280C, ARHGEF9, RABL3, NRDC, REEP3, TUT7, GLCE, MBOAT2, REXO2, VPS37A, RSPRY1, SH3BGRL2, CPT2, KLHL5, ACBD3, FKBP7, SRP72, AGTPBP1, SF3B5, VPS45, ESRP1, CEMIP2, ELP3, GNL3, KIF23, RTRAF, MACO1, FAHD1, UGP2, PEA15, SWAP70, STX18, SLC41A2, SIAE, METTL9, PON2, ARL15, UBXN8, CRLS1, DISP1, CYB5B, FBXO16, SMIM14, GGPS1, PIGN, STYK1, CHMP3, APAF1, SLC35D1, LIPH, ACTR8, SLC17A5, KIF16B, RNF8, SLC16A4, SCP2, SLC35F5, GUCY1A1, TMEM167B, TAOK3, PPCS, ATP5F1E, MORC4, CCNG2, DTWD2, IDO1, VMP1, TOM1L1, DNAJC10, RIDA, SLC44A1, EIF4G2, TRAPPC2, APLP2, STAU2, LMAN2, RIOX2, PRSS23, MCFD2, DCUN1D4, MAPK6, TMEM9B, KPNB1, ZFYVE9, CYP7B1, VANGL1, ENTPD3, DUS2, ELOVL5, YIPF5, CALU, PRKAG1, TSPAN3, XPO7, NEBL, CPD, EIF3I, CPNE3, TPT1, ZNF562, AP3B1, CANX, TGFBR1, ZNF860, YIPF6, CYP2C18, UXS1, SENP5, MYO1D, INPP4B, CTH, OXSR1, SSR1, C1GALT1, FDFT1, KCTD14, ZNF217, CPEB4, KDM5B, STS, UBXN2A, ATP7A, PPM1B, SEC23IP, CROT, MTDH, PCYT1A, TAF5L, MID2, TM7SF3, MSMO1, TXNDC15, RNF145, TDP2, KPNA6, MFSD6, MRPS15, OXCT1, USO1, PNPO, TCEAL8, ZPR1, XPNPEP1, TMEM165, UGCG, DNAJC1, FBXO30, SLC9A7, STT3A, FBXO32, RIT1, MITF, METTL1, EPRS1, WWP1, RHOA, CXCL17, ENTPD7, TPD52L1, NNT, EIF2AK1, LARP1B, SLC20A1, HMGXB4, NGLY1, SLFN5, SEC63, TXNDC9, FNBP1L, PSMD11, GSPT1, RHBDL2, SNAP23, MALT1, RIPK1, ATP10D, MRPL47, ALG5, UBQLN1, CRNKL1, NEDD9, EPCAM, LIN54, ARFGAP3, PRRC1, RAB22A, ATP1B1, TMEM64, TXNDC17, MANSC1, KLRF1, ZNF706, STATH, IRAK4, SLC38A1, CP, AGA, LURAP1L, RNF170, MBD2, FOLH1, OSER1, COG3, SLC35B3, TMEM39A, BRAP, EXOC6, IFRD1, GPD2, THRB, GPR180, SPCS3, CCNC, FAM135A, RALBP1, COG6, TTC19, MESD, TMED10, EMC7, DORIP1, CORO1C, PGRMC2, SCO1, ARIH1, TM2D2, SCARB2, KLHL2, NRBF2, SNTB2, RAB27A, ASPH, BMPR1B, LRATD2, CDR2, ELOVL7, PPP2R5C, SLC33A1, PPP2R2A, CLTC, HDAC9, ARL1, ATP13A5, DCAF10, INPP5F, DLG3, PRKAA2, FRK, EIF2B1, LYZ, OCIAD2, UROS, S100A10, SLC31A1, SAR1B, IDI1, SUV39H2, LSG1, CLCN3, PARP1, UFSP2, MIA2, MMGT1, VKORC1L1, SSR3, PSMD1, NPNT, USP14, RAB38, HSPA5, MTMR12, C6orf120, CYB5R4, CDV3, PTRH2, IDE, AVL9, RAPGEF5, SMNDC1, PPP4R3A, RWDD2A, FAM107B, ARCN1, TMPRSS11E, CEP15, FICD, ANO6, DYNC1LI2, URI1, DOCK9, NCK2, LDHA, RRAGD, L3MBTL3, PLPP6, SPINK5, CALCRL, CHMP4C, DERL1, SC5D, IBTK, MPC1, BMAL1, ACOX1, EXD2, AGPS, STARD4, PHF11, YWHAZ, TMEM71, TCF4, CILK1, ASH2L, ZNF436, TMEM192, NOL10, TM9SF3, OGFOD1, SLC35A1, TMTC4, SIRAL1, ITGAV, FKBP14, TMEM62, TMPRSS11A, ZMAT3, ENTPD5, SLC25A32, BMP3, TMEM87B, DNAJB11, SRP54, ENDOD1, ERMP1, GPR160, SEC23B, NTN4, PSME3, FAM177A1, NAALADL2, RAB6A, CARNMT1, RTF1, DNAJC3, MTFR1, MGAT4A, UGGT1, GOLT1B, VTCN1, GDI2, SPG21, PARP4, SVIP, MREG, RAB14, DCLRE1C, EI24, FBXO34, ALG14, FUCA1, SEC61G, ZCCHC17, LRRC8D, LGALSL, POC1B, ZC3HAV1, GPR107, CTSC, URB2, STAM, PTS, HSPA13, ELL2, STEAP1, ATP6V1G1, MED8, MED18, BEX4, LRCH1, CLINT1, ADNP2, TIMM9, PI4K2B, TMED2, LEO1, SUCO, TMEM41B, PDIA6, BZW1, TMEM167A, NOP14, HECW2, ADI1, GHITM, MRPL17, NSUN2, SEC62, SAMD12, LRRFIP2, TBC1D8B, CDK6, MAPKAP1, COX18, TTC3, CNIH1, TMOD3, MRS2, STK38L, CLOCK, ALG2, RAP1A, RNF144B, DHX8, TIGD2, UBE2K, DNAJB9, PSMD5, TSEN15, DERL2, GOSR1, C14orf119, TOP1, UTP14C, TIMCC, BABAM2, CISD1, ETV1, NIBAN1, CLIC4, CHCHD2, EIF3H, PPFIBP2, HEPACAM2, RRP36, TGFA, ARF4, LMAN1, ERLEC1, TFG, TMEM263, FUCA2, HEBP2, HDIP1, SEL1L3, SGPL1, SELENOI, SMPDL3A, SNAP29, PAWR, MGST1, IFNAR1, ODR4, CHIC1, GEN1, SHTN1, FBXO25, EPB41, UAP1, OSTC, AP2B1, SLC16A9, TMEM117, CDC42BPA, RDH11, UFD1, PDE12
Column: 617d47f22ed69c60d1c3a1d3.xlsx-Table_S2-Gene_Lists-Unnamed_3
Caption: the first second (FEV1) percent Predicted, and, in the AEGIS study, lung cancer status (**Supplemental Tables 1**)

Genes (235): CTSZ, PHACTR1, EMILIN2, CCR1, CD36, MOB3A, ITGB2, LST1, UBASH3B, PIM1, CAPG, SERPINA1, ACP5, FCGR2A, MPP1, FLVCR2, SLC11A1, SLC25A37, DENND3, VIM, SLC43A3, CTSL, CXCR4, TLR4, ZNF438, CXCL16, NAIP, LHFPL2, LITAF, LSP1, CHSY1, C3AR1, RAP2C, IL17RA, CD14, SGTB, FCGR3A, AQP9, CXCR2, CD163, ZEB2, DYSF, FLOT1, S100A4, RHOG, HCK, LCP2, CST7, CCRL2, PLAU, IL1B, PTPRO, FMNL1, CD300LF, LGALS1, COLGALT1, IFNGR2, CSF2RA, THEMIS2, TNFRSF10D, PIP4P2, LILRB4, HCAR3, BID, C1orf162, CSF3R, CPM, PIK3AP1, SLC15A3, ADCY7, G0S2, KBTBD8, MXD1, TBXAS1, LY96, SELL, PPARG, LPCAT1, COTL1, IGSF6, SLC37A2, CHI3L1, FPR1, SOD2, ENG, MCOLN1, CD93, BCAT1, TIMP2, CCL2, MS4A4A, WAS, APOC1, PTPN6, IFITM2, PTK2B, RASSF3, NLRP3, SRGN, KCNJ15, RAB20, TRIM25, PLEK, MNDA, KMO, KCNAB2, MMP9, TTC7B, PTPRE, ITGAX, RNF149, IL1RN, LAPTM5, CYBA, FPR2, FBP1, NCF4, LILRB1, MYO1F, FANCA, RASSF2, TGFB1, PLIN2, TLR8, MSR1, ITGA5, HMOX1, CYTH4, ARHGAP10, NFKBIA, MME, TREM1, MRAS, S100A8, SGPP1, IL3RA, ST3GAL1, LILRB3, NFKB2, FGR, CSF2RB, SIRPA, TRPV2, C1orf54, HVCN1, NABP1, SDS, IL1R2, SLC2A3, TNFRSF1B, CSF1, SYK, TNFAIP2, PLXND1, LILRA6, SGK1, IGF2R, AP1S2, CTSB, CLEC7A, DENND5A, CEBPB, CD83, SLC31A2, LILRB2, ICAM1, PDE4B, ITGAM, TYROBP, SNX10, TFRC, SIGLEC10, SAMSN1, TAGAP, FABP4, ADGRE2, ACSL1, ADGRE5, PLK3, SLC16A10, CREB5, PAPSS2, FERMT3, DOK2, CXCR1, PLA2G7, PI3, BACH1, SPI1, EHD1, ALOX5, EMP3, SLA, PLAUR, IRAK2, WDFY4, FGD3, VSIG4, CD300A, RTN1, ALOX5AP, IL18BP, SSH2, OLR1, NCF2, BTK, PPP1R18, NPL, MICAL2, GPNMB, FN1, CLEC4A, AMPD2, SLC1A3, SCD, PIK3R5, LRRK2, BCL2A1, PILRA, PTGS2, MAFB, ITPRIP, FNDC3B, TNFRSF10C, ARRB2, STX4, FLNA, TLR2, FCER1G, RGS2, S100A9, ASAP1, TPP1, TLN1, PSAP
Column: 617d47f22ed69c60d1c3a1d3.xlsx-Table_S2-Gene_Lists-Unnamed_4
Caption: the first second (FEV1) percent Predicted, and, in the AEGIS study, lung cancer status (**Supplemental Tables 1**)

Genes (221): LRRC28, CCDC6, KCNE3, ADAMTSL3, ANKRD36C, VCP, IGSF11, DUOX2, MYO5B, GPRC5A, GPCPD1, CERS3, GARS1, AP4B1, ELOVL6, PLEKHH2, FAM20B, PLEKHG1, TBC1D7, SERHL2, RAP2B, ATL3, ALDH1A3, BCL2L14, SMAP1, DSG3, NSF, LPCAT3, B3GALNT2, TXN, CEACAM6, FAM120AOS, TP53I3, SLC2A1, KRT6B, BLTP3A, BCL2L15, PPTC7, SELENOS, ITPKC, COXFA4L3, TCN1, MLKL, EIF4E2, STK38, S100A14, PITPNC1, CEP85, VEGFC, CARD6, RNF19B, ACTG1, PGD, YWHAG, ATIC, SCEL, ELF3, PITPNB, CTNNA1, ARHGEF3, KRAS, FUT2, THBS1, GSDMC, CYP3A5, MUC21, FAXC, RTKN2, SQOR, PRDM1, KLHL42, LDLR, P2RY1, DUOXA2, CDC6, MB21D2, VCF1, RNF152, CCNYL1, RPS6KA3, FAM3B, ZSCAN29, PAX9, PDE10A, SOWAHC, MEGF9, IFNAR2, CXCL14, KLF3, TUFT1, DHX35, CAP1, CEACAM1, CHMP7, TAB2, TMPRSS2, TGIF1, UBP1, REL, VPS13D, TSPAN5, B4GALT4, UPK1B, TMEM51, GABRP, EIF4EBP2, ADGRF1, ASAP2, IL18R1, CYP2R1, ECT2, ANXA3, ATP8B1, TFAP2C, ASNS, E2F3, KRT10, TRIM38, ZNF552, PREP, N4BP1, MARCHF3, ITPRID2, GYG1, ADAM9, RAB7A, BDNF, CSTA, SP1, FCHSD2, ACER2, SRPX2, PDK1, MYO5C, MACC1, NRP2, MRPS18A, AKIRIN2, ABRACL, AMMECR1, NPEPPS, TUBA1C, GUCY1B1, NOCT, HAS3, S100A16, SH2D4A, IPPK, FAM120A, DPYSL3, SYTL4, MTHFD2, RAB11FIP1, STX3, ACSL3, MUC13, TJP2, C1orf116, MAPK1IP1L, STAMBP, SERPINB8, PHLDB2, ATP10B, SNX9, TCEAL9, FBXW2, PIK3CB, GDF15, PSME4, DCBLD1, RAB27B, ERO1A, ARMCX6, B4GALT5, KNOP1, MYOF, PAFAH2, PRELID2, BRI3BP, MAPRE2, ANKRD17, TTC13, FERMT1, PITPNA, SLC25A15, PHLDA1, TNFRSF10A, CS, SH3D19, NPC1, FER1L6, ARID5B, GJB4, LPP, EHD3, GALNT5, TAPBPL, MCCC2, SDCBP2, TLE4, ARFGEF2, SPATS2, CTPS1, SECTM1, MAL2, PLCE1, FA2H, FHL2, ABCA12, SNX1, EPHX4, ANKRD22, KCNK1, MAN2A1, BMAL2, NUDT15, SERINC5, JOSD1, SP140L, CHP1, KLF4
Column: 617d47f22ed69c60d1c3a1d3.xlsx-Table_S2-Gene_Lists-Unnamed_5
Caption: the first second (FEV1) percent Predicted, and, in the AEGIS study, lung cancer status (**Supplemental Tables 1**)

Paper: PMC8562543
